Gene lists read by software from the paper's tables and supplementary files (Rummagene). Names were converted to human gene symbols, whatever the organism studied; row order is not kept.

Genes (5): CSF1 CCL2 EFNA3 FGF2 RUNX2
Column: 41388_2018_540_MOESM9_ESM.docx-1-Gene_Name
Caption: allow a comparison to the previous study of the miRNA content of PC3 exosomes [3**1**]  Supplementary Tables 1 and 3

Paper: PMC6372071
